Paper: PMC8974090
Source: Rummagene, which extracts columns of genes from supplementary tables. Genes are given as human symbols even where the study used another organism, and not in the table's order.

Column: 13014_2022_Article_2038.nxml--Unnamed_0
Caption: in inflammatory reactions and antiviral effects. Radiation stimulates the production of these chemokines (Table **1**)  Chemokines in radiation responseCCL2Normal cellCancer cellCCL3CCL5CCL8CCL11CCL20CCL22
Genes (7): CCL8, CCL5, CCL2, CCL11, CCL22, CCL3, CCL20
